Source: Rummagene, which extracts columns of genes from supplementary tables. Genes are given as human symbols even where the study used another organism, and not in the table's order.

Genes (7): NR2F6, SP2, RXRB, SP1, NR2F1, CEBPA, RXRA
Column: v1.xml-Table_3-Transcription_factor

Paper: PMC8925280
